Gene lists read by software from the paper's tables and supplementary files (Rummagene). Names were converted to human gene symbols, whatever the organism studied; row order is not kept.

Genes (6): POU5F1 GAPDH SOX2 PROM1 ALDH1A1 NANOG
Column: mmr-22-01-0286.nxml--Gene
Caption: 1 (Oct4), nanog homeobox (Nanog), SRY-box 2 (Sox2), ALDH1 and CD133 are presented in **Table I**  Primers for the polymerase chain reaction assaysOCT4NANOGSOX2ALDH1A1CD133GAPDH

Paper: PMC7248475
